Paper: PMC8467420
Gene lists read by software from the paper's tables and supplementary files (Rummagene). Names were converted to human gene symbols, whatever the organism studied; row order is not kept.

Column: nutrients-13-03212.nxml--Unnamed_0
Caption: the influence of maternal HFD on the level of tested proteins is presented in **Table 1**  Summary of the effects of a maternal HFD during pregnancy and lactation on ASD-related protein levels in the offspring brainANKRD11EIF4ENF1SETD1BSHANK1TAOK2
Genes (6): SETD1B, NF1, SHANK1, ANKRD11, TAOK2, EIF4E
